Paper: PMC13339356
Gene lists read by software from the paper's tables and supplementary files (Rummagene). Names were converted to human gene symbols, whatever the organism studied; row order is not kept.

Column: ADVS-9999-e76371-s001.pdf-2-Symbol; ADVS-9999-e76371-s001.pdf-2-Gene; ADVS-13-e76371-s001.pdf-2-Symbol; ADVS-13-e76371-s001.pdf-2-Gene
Genes (36): ADH1A, ARFGAP3, ATG2A, BRIX1, CNDP1, COQ10B, CYP2C18, CYP7A1, DHODH, DNAJC2, FDPS, FGF21, GCLM, GOLPH3, GSTT2, GYG1, HSD17B13, IPPK, MAK16, MOGAT2, MPHOSPH10, MT1A, NFE2L2, NIFK, PGM2, RNF6, RPS28, SIRT1, SLC22A25, SLC38A3, SOAT1, TRAPPC14, UBE2J1, VCPIP1, YTHDF2, ZC3H13
